Paper: PMC11884744
Source: Rummagene, which extracts columns of genes from supplementary tables. Genes are given as human symbols even where the study used another organism, and not in the table's order.

Column: awae305_supplementary_data.pdf-5-ACHE
Genes (7): APOE AGRN BASP1 BACE1 ANXA5 CALB2 BDNF

Column: awae305_supplementary_data.pdf-5-CNTN2
Genes (10): FCN2 CX3CL1 CXCL10 CRH CRP ENO2 CSF2 CXCL1 CST3 FABP3

Column: awae305_supplementary_data.pdf-5-IL12p70
Genes (10): IL5 IL17A IL15 IL4 IL16 IL6 IL33 IL13 IL18 IL2

Column: awae305_supplementary_data.pdf-5-NGF
Genes (10): NPTXR PDLIM5 PDGFRB NRGN NPY PGF NPTX2 PGK1 NPTX1 PARK7

Column: awae305_supplementary_data.pdf-5-SAA1
Genes (11): SFRP1 TEK SNCA SNAP25 SMOC1 SFTPD SOD1 TARDBP SLIT2 TAFA5 SQSTM1

Column: awae305_supplementary_data.pdf-6-CCL11
Genes (9): CHI3L1 CCL22 CD63 CCL26 CCL4 CHIT1 CCL17 CCL3 CD40LG

Column: awae305_supplementary_data.pdf-6-FGF2
Genes (10): GOT1 FOLR1 GFAP IGF1 HBA1 GDNF IL10 FLT1 IGFBP7 ICAM1

Column: awae305_supplementary_data.pdf-6-IL6R
Genes (8): IL9 KLK6 KDR NEFH MDH1 NCAM1 MME IL7

Column: awae305_supplementary_data.pdf-6-POSTN
Genes (7): PSEN1 PRDX6 MSLN PTN RUVBL2 S100B S100A12

Column: awae305_supplementary_data.pdf-6-TIMP3
Genes (9): VEGFA VEGFD TNF UCHL1 VCAM1 TREM1 VSNL1 TREM2 REST

Column: awae305_supplementary_data.pdf-10-Protein
Genes (12): CHI3L1 CCL4 BASP1 CCL3 CNTN2 BACE1 CRH CRP ACHE CCL13 CCL2 CALB2

Column: awae305_supplementary_data.pdf-11-CX3CL1
Genes (13): ENO2 FCN2 IL10 IL33 IGF1 HBA1 GFAP FABP3 IL2 IL15 IL16 GOT1 IL18

Column: awae305_supplementary_data.pdf-12-IL4
Genes (12): POSTN NPY NPTX2 NEFH PGF IL6 PARK7 KLK6 NEFL MDH1 PGK1 PDLIM5

Column: awae305_supplementary_data.pdf-13-PRDX6
Genes (12): SNCA SFRP1 RUVBL2 SOD1 REST PSEN1 S100A12 SMOC1 SLIT2 SNAP25 SAA1 S100B

Column: awae305_supplementary_data.pdf-14-Unnamed_0
Genes (7): VEGFA TAFA5 UCHL1 TREM1 VSNL1 VEGFD SQSTM1

Column: awae305_supplementary_data.pdf-15-Protein
Genes (7): S100B CXCL10 CCL4 GFAP CCL3 NEFL MAPT
